Paper: PMC11156861
Gene lists read by software from the paper's tables and supplementary files (Rummagene). Names were converted to human gene symbols, whatever the organism studied; row order is not kept.

Column: 41598_2024_Article_63065.nxml-Table_1-Gene
Genes (5): CHLSN ENTREP2 CNTNAP4 PARD3B IGDCC4

Column: 41598_2024_63065_MOESM1_ESM.pdf-3-CFH
Genes (9): HTRA1 KCNT2 ARMS2 CFHR4 SYN3 F13B ASPM CFHR5 CFHR2

Column: 41598_2024_63065_MOESM1_ESM.pdf-4-ZBTB41
Genes (9): PPP1CC HVCN1 CRB1 PPTC7 PLEKHA1 SMC5 MICALL1 ZNF557 VPS29

Column: 41598_2024_63065_MOESM1_ESM.pdf-5-TCTN1
Genes (6): BLTP2 TTC23L ACHE RAD9B EIF3L HLA-B

Column: 41598_2024_63065_MOESM1_ESM.pdf-7-CFHR2
Genes (36): ACTG1 LHFPL3 RAI14 SMC5 GCAT RAD9B TCTN1 VARS1 MSH5 PPP1CC HVCN1 EIF3L ACHE LSM2 TACC2 SYN3 KCNT2 EGF F13B ZNF557 VPS29 PLEKHA1 ZFP36L1 TOMM40 HLA-B ASPM CRB1 ZBTB41 PPTC7 BLTP2 TTC23L MICALL1 SLC44A4 PRRC2A CFHR4 FAM216A

Column: 41598_2024_63065_MOESM1_ESM.pdf-8-MSH5-SAPCD1
Genes (37): BAG6 LY6G6F CDH22 COL25A1 C2 C6orf47 RFX2 SLC12A5 SAPCD1 PYM1 ADAT1 NCR3 EHMT2 GABARAPL2 LY6G5C BAIAP2L2 ACER1 ABHD16A DGKA PIGS RHBDD1 CSNK2B INSR LMBRD2 SLTM ATXN7L1 KIAA1217 TNFRSF10B ELOVL6 APOC1 VWA7 NECTIN2 TIMP3 ZNRF4 DTX1 SRPK2 GPANK1

Column: 41598_2024_63065_MOESM1_ESM.pdf-9-DUS3L
Genes (36): TCF19 ZNF285 HLA-DQB2 C22orf23 CD63 ATP6V1G2 CHST5 POLR2F NEK8 ADAMTS9 NFKBIL1 PRICKLE2 DNAJC21 COL8A1 TEX26 COL4A3 GEMIN7 GIGYF1 KARS1 PRR22 CAPN11 MICA SOX10 ARHGAP45 DOK4 PSORS1C1 RHOBTB2 SBNO2 SDF2 COL4A4 TRPM3 H1-0 MINDY2 AQP9 CATSPERD AIF1

Column: 41598_2024_63065_MOESM1_ESM.pdf-10-CPNE2
Genes (35): SAFB CLASRP TSBP1 SLC12A3 GPR158 BTNL2 SKP2 MCUB ZNF3 CS PVR TMEM259 APCDD1L CTRB1 TMEM231 ADAM10 RAD51B EPO PCK1 B3GLCT AGFG1 SUPT6H KLC3 LIPC PAN2 SKIC2 CMSS1 OAS1 FILIP1L ABCF1 TAP2 PUS7 CCDC63 DAB2 AZGP1

Column: 41598_2024_63065_MOESM1_ESM.pdf-11-DMBT1
Genes (34): ERCC2 NOTCH4 NRM CHST6 RNF41 ASPSCR1 PRSS57 MICB CAPSL LONP1 CCHCR1 CTRB2 CUX2 CNN2 TERF2IP KCNJ4 C3 HGS BCAR1 CBLC ACTN1 MRPS18B ABCA7 PRLR GRIN3B PCIF1 KMT2E SLC25A10 CBARP CDSN CX3CL1 NLK FYB1 RTCB

Column: 41598_2024_63065_MOESM1_ESM.pdf-12-IL7R
Genes (37): PRTFDC1 RAB5B OXLD1 BTBD16 ZAN MCM7 NPLOC4 BRAP ANKRD52 NOS2 CCDC137 PILRA PTPN11 LOXL2 RDH5 SPEF2 POLDIP2 STK11 KHSRP EPHB4 PTPRS SLC5A4 MDC1 AZU1 FLOT1 ATAT1 PROCA1 NKPD1 KLF9 CHMP7 NADK2 PPP1R18 MT1H ACAD10 CARD10 PLTP IGSF23

Column: 41598_2024_63065_MOESM1_ESM.pdf-13-CCL22
Genes (38): RSPRY1 ATF6B SARNP UGT3A2 RFPL3 TFR2 RSPH6A SUOX MT1G NOL12 NSMCE4A HCN2 TMEM63B CFDP1 FAM222B OGFOD1 BPIFC HLA-C POLR2C PLLP SARM1 C9 RANBP3L RAB22A OR6C4 PEBP4 TAP1 PPP1R37 PCYT2 CKM ADGRE1 GNL1 SLC16A8 MIDN ELFN2 DENND1B ZNF335 CDC42EP1

Column: 41598_2024_63065_MOESM1_ESM.pdf-14-DCAF5
Genes (34): NCOA5 FAM24B SLC12A9 PSME3IP1 ARHGAP21 FLOT2 FOXN1 TRIOBP CASP6 PPP1R10 DCBLD2 CFI NAA25 NLRC5 ZFP1 ALDH1A2 EFCAB10 FUT3 SLC39A5 SH2B3 MUC22 UGT3A1 LTA PLA2G12A GAL3ST4 DMWD OAS2 ATXN2 CLPP TNFRSF10C PMEPA1 SPAG5 WDR18 TMEM170A

Column: 41598_2024_63065_MOESM1_ESM.pdf-15-BAHCC1
Genes (7): HLA-DPA1 PRR3 WDR59 HLA-DPB1 MLKL OSMR VAPB

Column: 41598_2024_63065_MOESM1_ESM.pdf-16-Gene
Genes (10): LHFPL3 CMSS1 SYN3 CFHR5 ADGRG7 KCNT2 RAB5B FILIP1L ZNF180 CDC42EP1

Column: 41598_2024_63065_MOESM1_ESM.pdf-18-Gene
Genes (11): ARMS2 CFHR5 PLEKHA1 SRPK2 CFHR2 HTRA1 CFHR4 HLA-B TOMM40 CFH ZNF557

Column: 41598_2024_63065_MOESM1_ESM.pdf-20-Gene
Genes (5): ARMS2 CFHR5 CFH CFHR2 HTRA1

Column: 41598_2024_63065_MOESM1_ESM.pdf-21-CFHR4
Genes (16): SMC5 PPTC7 PLEKHA1 VPS29 ZNF557 F13B ZBTB41 HVCN1 HLA-B TCTN1 PPP1CC KCNT2 SYN3 CRB1 MICALL1 ASPM

Column: 41598_2024_63065_MOESM1_ESM.pdf-37-Unnamed_0
Genes (11): KCNT2 FILIP1L RAB5B CFH LHFPL3 CFHR5 ARMS2 ADGRG7 HTRA1 RPS26 SUOX

Column: 41598_2024_63065_MOESM1_ESM.pdf-52-Unnamed_1
Genes (7): CFHR2 HLA-B CFHR5 SRPK2 ZNF557 PLEKHA1 CFHR4

Column: 41598_2024_63065_MOESM1_ESM.pdf-62-ARMS2_HTRA1
Genes (15): RAD51B APOE MMP9 CETP B3GLCT SLC16A8 LIPC COL4A3 ACAD10 CIMIP1 ABCA1 TRPM3 C3 CNN2 ARHGAP21
